Paper: PMC7666283
Gene lists read by software from the paper's tables and supplementary files (Rummagene). Names were converted to human gene symbols, whatever the organism studied; row order is not kept.

Column: 12022_2020_9651_MOESM1_ESM.docx-0-Supplementary_Table_1_List_of_transcription_factors_included_in_the_screening
Caption: Supplementary file1 (DOCX 55.3 kb)
Genes (29): AR, ARNT, ATF1, ATF2, ATF3, ATF4, CEBPA, CEBPB, CEBPG, CREB1, CREBBP, CTNNB1, DR1, E2F1, E2F6, EGR1, ELK1, ESR1, ETS1, ETS2, FOS, FOXA2, FOXG1, FOXO1, GATA1, GATA2, GATA3, GTF2B, GTF2F1

Column: 12022_2020_9651_MOESM1_ESM.docx-0-Supplementary_Table_1_List_of_transcription_factors_included_in_the_screening_1
Caption: Supplementary file1 (DOCX 55.3 kb)
Genes (29): HAND1, HAND2, HDAC1, HIF1A, HNF1A, HNF4A, HOXA5, HSF1, ID1, IRF1, JUN, JUNB, JUND, MAX, MEF2A, MEF2C, MYB, MYC, MYF5, MYOD1, NFAT5, NFATC1, NFATC2, NFATC3, NFATC4, NFKB1, NFYB, NR3C1, PAX6

Column: 12022_2020_9651_MOESM1_ESM.docx-0-Supplementary_Table_1_List_of_transcription_factors_included_in_the_screening_2
Caption: Supplementary file1 (DOCX 55.3 kb)
Genes (26): POU2AF1, PPARA, PPARG, RB1, REL, RELA, RELB, SMAD1, SMAD4, SMAD5, SMAD9, SP1, SP3, STAT1, STAT2, STAT3, STAT4, STAT5A, STAT5B, STAT6, TBP, TCF7L2, TFAP2A, TGIF1, TP53, YY1

Column: 12022_2020_Article_9651.nxml--Gene
Caption: was performed to examine the expression of 84 transcription factors in FTC (Supplementary Table **1**)  Fold change transcription factor gene expression values in follicular thyroid carcinomaJUNHAND2EGR1FOSFOXO1JUNBNFATC2RELNFATC1SP1IRF1NFATC3STAT3DR1TFAP2ASP3CREBBPNFAT5STAT5ATCF7L2RELAATF1MAXHSF1MEF2AGTF2F1HIF1AYY1RB1E2F1
Genes (30): ATF1, CREBBP, DR1, E2F1, EGR1, FOS, FOXO1, GTF2F1, HAND2, HIF1A, HSF1, IRF1, JUN, JUNB, MAX, MEF2A, NFAT5, NFATC1, NFATC2, NFATC3, RB1, REL, RELA, SP1, SP3, STAT3, STAT5A, TCF7L2, TFAP2A, YY1
